Paper: PMC11396790
Gene lists read by software from the paper's tables and supplementary files (Rummagene). Names were converted to human gene symbols, whatever the organism studied; row order is not kept.

Column: molecules-29-04083.nxml-Table_1-ID
Genes (10): C7, C9, C4A, C6, C2, SUPT20H, PLAC8, C3, C5, C12orf57
